Paper: PMC5036598
Gene lists read by software from the paper's tables and supplementary files (Rummagene). Names were converted to human gene symbols, whatever the organism studied; row order is not kept.

Column: ott-9-5701.nxml--Gene_symbols
Caption: annotations were conducted for the candidate biomarker genes by further analysis of DAVID database13 (**Table 2**)  Gene symbols and functional annotations of candidate cancer genesFAM72BMCM4PLOD3CDC45LATP4ACHEK1CPA2RCC2MIER2LRATYEATS2MCM3KIF2CCOL5A2FBXL13NUF2ESPL1BIRC5CKMT2ELK1NDC80CCT5COL12A1FANCBPON2JTV1BUB1
Genes (27): AIMP2 ATP4A BIRC5 BUB1 CCT5 CDC45 CHEK1 CKMT2 COL12A1 COL5A2 CPA2 ELK1 ESPL1 FANCB FBXL13 KIF2C LRAT MCM3 MCM4 MIER2 NDC80 NUF2 PLOD3 PON2 RCC2 RUMY2 YEATS2
